Gene lists read by software from the paper's tables and supplementary files (Rummagene). Names were converted to human gene symbols, whatever the organism studied; row order is not kept.

Genes (1023): WNT7B ANXA6 CLEC2L WNT5A COL9A1 CRELD1 MMP14 FRZB SERPINB10 CXCL9 AEBP1 CLEC4A CXCL3 CXCL10 EGFLAM GDF15 C1QTNF7 MMP23B NRG4 COL5A2 GPC4 FGF13 CCL2 COL4A4 COL13A1 SERPINE1 COL8A2 SEMA3F TGFBI LOX IGFBP6 SFTPA1 TIMP4 PDGFD TGM1 BSPH1 SEMA4G NRG3 LAMA3 PRELP VWA5A WNT10A ACAN SNED1 FGF19 NGF CTSV FGF4 IGF2 CTF1 MUC16 TGM5 F9 WNT3 SEMA3A LIF CRLF3 ANGPTL7 ZPLD1 FAM20C LTA LGI1 MMP8 SERPINI1 F7 CSTL1 CCL21 LAMC1 CST9 DCN ANXA7 INS IFNK HCFC1 ANXA2 SEMA4A MEGF11 SFTPB AGT ADAMTSL5 IL34 GDNF CTSF CCN1 LAMA1 CSPG5 LTBP3 TGFB3 TGFB2 WIF1 SERPINI2 FCN3 NTNG1 COL11A1 HMCN1 PLXNA3 REG1A FGG COL25A1 A2ML1 COL23A1 CLEC3A C17orf58 CELA2A NYX PPBP PI3 MFGE8 CLEC18C COL12A1 CCL8 C1QTNF9 IL19 CTSO S100A13 IL36G P4HA1 HTRA4 ABI3BP IGFBP5 NID1 SERPINA7 LOXL4 NELL2 SERPINB12 CCN2 NODAL HBEGF COL16A1 PCSK6 TNN SERPIND1 EGFL8 IFNA17 IFNA16 NCAN CFC1 CD209 ADAMTS20 CLEC7A OMD CLEC4M SPON1 FGF6 PODNL1 CLEC12B VWC2 IL20 SERPINA1 CCL27 PZP SERPINB7 LGALS3 LMAN1 LTB ADAMTS10 ADAMTS13 IGFBP4 NTN1 CCL4 CDCP2 VEGFC ADAM23 CSF1 THSD4 CRHBP LAMB4 S100A5 ISM1 IGFBP3 CHADL ANXA4 PCOLCE2 ISM2 C1QL3 DSPP IL6 ADAM32 TGM3 IL15 MMP27 LAMB3 PDGFC ANGPTL1 MMP20 MUC8 SERPINE2 GPC2 MUC13 TNFSF14 COLEC12 HYAL3 SEMA3D CXCL2 EGFL7 HGF SBSPON SFRP2 WNT4 CCL7 FSTL3 LAMB2 ANGPTL4 NGLY1 ADAMTS7 S100Z IL1A VEGFB ADAM9 ANXA11 TNFSF15 IFNA1 FGF12 EREG COL4A6 CILP2 IBSP FREM3 ANGPT2 CST2 IL4 VWDE XCL2 INHBE FGFBP3 LGALS9B ANXA9 FGF3 CXCL1 CCL25 FRAS1 CSF3 CLEC2D COL1A1 HPX ITIH1 IL24 VWA1 MEPE ANXA8L1 LGALS16 CST5 CRNN SFRP1 MUC19 MASP2 ANGPTL5 EGLN2 WNT9B ANXA5 IGFBP7 FNDC7 LAMA2 IL17F SPAM1 IFNA21 BMP1 INSL3 ANXA13 MUC15 FMOD TINAG ADAM8 INSL6 GDF7 LGI2 TCHHL1 IFNA8 ITLN2 MATN1 COL7A1 ELSPBP1 AMELY PXDN IGF1 BMP7 PLOD3 NTN5 FGFBP2 IL3 EGFL6 REG1B EMID1 ITLN1 FST CTSG MFAP5 MEP1A CST4 CSF2 INTS14 CTSH WNT2B MMP28 TGM4 FN1 FGF18 POSTN CXCL13 SERPINF1 PODN MST1 SEMA6D PSPN MUC1 PLXND1 SDC3 SEMA6B COL18A1 S100A8 CTSS EBI3 COLQ ADAM17 IL22 COL4A3 PLXDC1 GRIFIN MDK ASPN TLL1 WNT8A PRG4 SLPI CCL24 FGF23 HAPLN1 HRNR PRG3 ADAMTSL3 IL12B FGA S100A1 S100A2 GLDN GDF11 MMP12 VWA2 CCL1 MMP7 CSPG4 CST1 PIK3IP1 FGF10 CLCF1 CLEC2A INHA MSTN COMP SERPINB5 VWCE EDIL3 TINAGL1 ITIH6 CSTA P4HA3 CCL16 P4HA2 ADAMTS2 TGM6 COL5A3 CRELD2 C1QTNF6 SDC4 CELA1 MMP24 C1QC REG3A MATN2 ADAM19 MEGF9 PAMR1 TNFSF8 CTHRC1 LUM SFTPD CXCL6 P3H2 CSH1 COL8A1 CTSL COL19A1 IL1B CCL3 CLEC18B GPC1 S100A14 LGALS14 WNT5B C1QL1 PLXNA4 NID2 KERA CHRDL2 SEMA4C VWA3B IFNA5 FCN1 SERPINA9 FBLN2 SEMA3G ADAM20 IGSF10 ELN EYS HABP2 SMOC2 CCL18 ADAM18 EMCN BCAN S100P SEMA3E CLC CXCL5 ADAM11 SPP1 MUC17 FAM20A LGI3 BRINP2 CCL28 THBS4 USH2A ADAM30 SPOCK3 SERPINA5 ESM1 COL15A1 SCUBE2 SERPINE3 SLIT3 NTF3 PLAU CTSB NTN3 ECM1 NTNG2 SERPINA6 SERPINA4 CST9L WNT1 LGALS8 ELANE GH2 MEGF10 ADAMTS5 BMP8B ST14 ADAM15 CHRD WNT3A ANGPTL3 CRLF1 MUCL1 CLEC11A HYAL1 RELN MMRN2 NDNF PRG2 SERPINA11 S100A3 SERPINB3 KITLG EPO F12 ITIH2 PRSS3 PLG CCL11 THPO IL37 CCL22 C1QTNF1 IL12A NTF4 KAZALD1 KY MFAP1 P3H1 ITIH5 FBLN7 SPOCK1 EGF GDF9 LGALS4 S100A4 BGN SERPINB4 THBS1 MMP2 VCAN CTSE OGFOD2 LOXL1 COCH PXDNL AMBP GREM1 MMP15 EPYC VWA3A SFTA2 FGF5 SERPINC1 BMP5 ADAM10 MUC20 COL4A5 COL6A1 C1QTNF2 MUC22 ECM2 CSTB C1QL2 VWA5B1 IFNB1 GDF5 CPN2 FBLN5 FREM2 MEGF6 SERPINB8 COL9A3 CCL26 COL6A6 TNFSF9 HCFC2 WNT8B WFIKKN2 COL10A1 CLEC9A ADAMTS12 FGF20 MUC2 FLT3LG MEGF8 HMSD GPC6 ADAM21 LTBP2 OTOG IMPG1 CLEC4F GH1 ADAMTSL4 SEMA4D IL7 KNG1 TSKU DPT BRINP3 MUC12 CXCL12 P4HTM EFEMP1 FGFBP1 CRIM1 OGFOD1 CELA3B LGALSL COL1A2 AREG EMILIN2 CTSK SCUBE3 INS-IGF2 ADAMTS16 SERPINH1 DMBT1 SFTPA2 GDF10 VEGFD WNT2 PF4V1 TECTB FBN1 COL17A1 PLOD1 FNDC1 CTSA GDF6 MMP9 VEGFA ANGPT1 MFAP4 CST3 SERPINB13 IFNA7 SRPX GAS6 ANOS1 PLAT LGALS9 COLEC10 S100A7 ADAMTS4 PLXNB3 LEFTY1 CX3CL1 ADAMDEC1 LGALS12 CST7 PAPPA FAM20B CCN6 TNXB CBLN4 HHIP CXCL11 COL21A1 C1QTNF3 LGALS13 MMP11 SRPX2 HTRA1 HYAL4 POMZP3 PLXNC1 FGF17 ADIPOQ COL6A3 WNT6 IL36B VWF ADAMTS6 REG3G SEMA7A GDF1 IL17A MFAP2 FGF14 ANXA1 NTN4 SERPINF2 SLIT2 SERPINB1 VTN FGF16 TMPRSS15 HTRA3 ANXA8 GPC3 COL5A1 IL11 FASLG PRL ADAM22 PGF FBN3 FGF7 F13A1 OPTC C1QTNF5 CLEC19A LOXL3 CCL14 PRSS12 ADAMTS14 C1QB LAMA5 MUC5B LGALS1 IFNG FGL1 IL36A NRG1 F13B COL2A1 GDF3 INSL5 CRISPLD2 SVEP1 TNFSF12 SERPINB9 PLXNB1 ADAMTSL1 S100A12 ADAMTS17 PRSS1 XCL1 CLEC4C TSPEAR NELL1 SLIT1 ZP2 IL18 GDF2 BMP4 TNFSF13 IFNE MUC3A C1QTNF9B EMILIN3 S100A6 RSPO1 CTSD CLEC1A ITIH4 RPTN COL9A2 PAPPA2 S100A11 CRISPLD1 IL23A EPGN COL4A2 CCL5 NRG2 ADAMTS9 IHH HMCN2 IL9 COL4A1 BMP6 TIMP3 DHH COL24A1 IL38 DMP1 COL14A1 ASTL CTSW TGFA S100G CXCL14 LOXL2 TGFB1 HPSE2 C1QTNF8 IGFBP1 WNT7A MMP13 MFAP3 LRG1 INHBA MMP3 FGF2 ADAMTSL2 SEMA4B IL16 CCL19 TPO ADAM12 CCL4L2 PRSS2 C1QL4 CCN4 COL26A1 CST11 IFNA10 MMRN1 PF4 SCUBE1 HPSE CELA2B TLL2 HGFAC NPNT GPC5 CLEC1B RSPO4 PLXNA2 BMP15 EGLN3 ANGPTL6 S100A7A ZFP91 CCL13 CHAD WNT16 CCL3L3 ANXA10 F10 ZP3 MMP19 F2 COLEC11 CBLN3 INTS6L LGALS9C OVGP1 CLEC18A SERPING1 INHBC COL6A2 OIT3 IGFALS OPRPN IL10 MASP1 SEMA6C IL26 IFNA14 VWA7 INHBB FGF8 CLEC6A PDGFA CXCL8 SRGN C1QTNF4 HAPLN4 COL3A1 IL13 AMBN ADAMTS19 PLOD2 SEMA4F CCN5 EGLN1 TNFSF10 ADAM29 CCL15 S100A10 IMPG2 TNFSF13B ADAMTS1 TIMP2 IL1RN IL36RN CST6 FGF21 HRG CLEC4D THBS2 COL20A1 CLEC4G IFNA6 BMP8A MUC4 ADAMTS3 BMP3 LAMB1 COL27A1 MATN4 TNF FLG PAPLN FSTL1 HSPG2 LPA LEP BMP10 SPOCK2 SERPINB11 SFTPC MEP1B AMH SULF2 SEMA5A CPAMD8 CELA3A ZP4 S100A9 MUC5AC MMP26 BMPER SHH CFC1B IFNA13 EFEMP2 A2M IL17D CLEC12A CRIPTO CNTF LAMA4 SEMA3C SULF1 ZP1 CLEC4E MMP10 SEMA3B OGN MGP MUC7 ANGPTL2 FNDC8 PTN FBLN1 TNC TNFSF11 WNT11 SPON2 IL5 IL17C CBLN2 TNFSF18 EDA FCN2 LEFTY2 CILP MMP25 ADAMTS18 CST8 MATN3 CLEC14A MMP21 SPARCL1 CSHL1 ADAM33 FGF9 FBN2 REG4 FGL2 C1QA MUC21 ADAMTS8 SMOC1 CLEC3B CCBE1 S100B SERPINB2 LMAN1L OTOL1 PLXNA1 CCL17 CCL23 BTC BGLAP TIMP1 LTBP4 CLEC10A SPARC FREM1 RSPO2 MUC6 KCP CHRDL1 SERPINA12 TNR CBLN1 ADAM2 FGF1 AMELX ADAM28 WNT9A CSH2 EMILIN1 MMP1 NRTN ANXA3 BDNF CLEC17A TNFAIP6 COL11A2 CTSC FGF22 CLEC5A SDC2 SFRP5 IGFBPL1 RSPO3 LAMC3 VIT LGALS2 COL6A5 PLXDC2 FGB BMP2 LTBP1 IL17B AGRN PCOLCE MMP17 IGFBP2 IFNA2 CD109 COL22A1 SDC1 ITIH3 COL28A1 LGALS7 TECTA MBL2 ANGPT4 HAPLN3 ADAM7 CCL20 PDGFB ELFN1 P3H3 TNFSF4 OSM FGF11 HAPLN2 PCSK5 LAMC2 CCL4L1 SERPINB6 PARM1 ELFN2 SERPINA3 TGM7 IFNW1 S100A16 SFRP4 MXRA5 HYAL2 TGM2 ADAMTS15 SEMA6A FLG2 VWA5B2 IL2 LGI4 WFIKKN1 PLXNB2 ARTN SERPINA2 VWC2L IL25 SERPINA10 CTSZ SEMA5B CLEC2B IFNA4 MMP16 TCHH WNT10B THBS3
Column: 41419_2021_3443_MOESM2_ESM.xlsx-Table_S8-Table_S8_Gene_signatures_used_in_GSEA_analysis
Caption: 81 matrisomal proteins were identified in all 4 groups (Figs. 1B, C and Table **S1**)  Supplementary tables

Genes (273): COL11A1 NTNG2 PCOLCE2 COL4A3 CHADL COL1A2 MFAP5 ECM2 COL6A5 ELSPBP1 LTBP2 THBS4 OPTC COL24A1 VWCE PXDN FBN2 ZP1 COL4A1 IGFBP2 MMRN1 NDNF COL17A1 LAMB4 THBS3 MFAP3 ANOS1 FMOD SLIT1 FGL2 MXRA5 ECM1 IGSF10 OTOL1 SPOCK3 HMCN1 COL9A1 MFAP2 IGFBP6 BMPER CCN4 GLDN MFAP1 VIT IGFBP1 COL5A3 FNDC7 FNDC8 SPOCK2 LAMB3 HMCN2 FBN3 COL15A1 DPT COL27A1 MGP TSKU FNDC1 COL8A1 NTN1 SRPX2 COL16A1 HAPLN1 DMP1 COL7A1 FGG COL11A2 AEBP1 EDIL3 SRGN PRG2 COL9A2 SRPX EMID1 IGFBP5 GAS6 IGFBPL1 ADIPOQ VCAN VWA5B1 COMP PXDNL LUM LTBP1 VWA5B2 RSPO1 HAPLN3 MATN4 CCN6 FBLN7 IBSP COL8A2 MMRN2 FBLN5 COL25A1 TINAGL1 ZP3 COL6A3 NYX COL5A2 EFEMP2 OTOG IMPG2 EMILIN2 AMBN FN1 IGFBP3 PODN NCAN SPARC COL19A1 OGN TNXB IGFBP7 FGL1 COL1A1 COL22A1 RSPO4 AMELX CDCP2 LAMA2 COL4A6 TNC POSTN EMILIN3 NTNG1 COL4A5 MFAP4 DMBT1 BSPH1 LAMC1 VWA7 TECTA TSPEAR SLIT2 DSPP PCOLCE AGRN CILP HAPLN2 LRG1 VWA3B INTS6L COL26A1 CRIM1 SVEP1 NELL1 THSD4 ZP4 ZPLD1 SPON1 LAMC2 NTN5 LAMA1 PRG4 BGN LTBP3 CRELD1 KCP VWF COL14A1 BGLAP USH2A BCAN KERA POMZP3 TGFBI COL21A1 COL13A1 CRELD2 TNR COCH RSPO3 LGI2 CCN2 VWA3A EMILIN1 SMOC1 EYS LAMB2 FBN1 NELL2 VWA1 COL5A1 LAMC3 LAMA5 COL6A1 COL20A1 TINAG LGI3 PAPLN CRISPLD2 PRELP NTN3 ELN MEPE COL6A6 CRISPLD1 TNN FRAS1 COL4A2 CHAD SBSPON MFGE8 PRG3 COLQ CCN5 LAMA4 MATN1 NID1 ACAN LAMA3 VTN ZP2 OIT3 COL9A3 CTHRC1 MATN2 DCN CCN1 COL28A1 COL23A1 TECTB RSPO2 SLIT3 LAMB1 SPARCL1 NID2 COL4A4 COL18A1 SPP1 THBS2 EGFLAM COL2A1 ESM1 THBS1 VWA5A ASPN HSPG2 NTN4 IGFALS SPOCK1 FGB EFEMP1 COL12A1 SPON2 OMD COL10A1 HAPLN4 VWDE IMPG1 VWA2 COL6A2 COL3A1 EPYC SMOC2 MATN3 ABI3BP IGFBP4 FBLN2 LGI4 PODNL1 SNED1 CILP2 LTBP4 INTS14 FGA LGI1 AMELY TNFAIP6 FBLN1 RELN NPNT
Column: 41419_2021_3443_MOESM2_ESM.xlsx-Table_S8-Unnamed_1
Caption: 81 matrisomal proteins were identified in all 4 groups (Figs. 1B, C and Table **S1**)  Supplementary tables

Genes (750): CTSO INSL6 CCL4 LGALS9B HPX FGF12 C1QL3 IL7 FGF8 BMP15 ZFP91 CELA3B MUC6 PLXDC2 HRNR SFTPB ELFN1 BMP2 CLEC4E FGF11 CBLN3 CTSF ADAMTS6 TNF S100A7A PDGFA PAPPA CLEC12B CRIPTO CTSZ SDC2 PLXNA4 LEFTY1 CSF2 CHRD PLXND1 BTC FASLG MEP1A IL37 FGF17 SFRP4 CLEC4G CTSG EGLN2 ADAM19 ANGPT2 ADAM7 EBI3 IL5 INSL5 TGM5 LGALS8 IL9 CLEC17A ANGPT1 MMP25 S100A12 FGF2 S100A9 MMP16 TNFSF8 CTSH IFNA2 MUC1 HCFC2 CPAMD8 ANXA13 IL6 IL24 PLXNA1 CLEC2L ASTL HYAL2 IFNW1 CRLF1 CXCL13 CCL1 SERPINA6 C1QTNF9B FREM2 FGFBP1 CCL28 A2ML1 C1QTNF3 HTRA1 CHRDL2 ADAM17 SCUBE1 CST7 MASP2 MMP15 PF4V1 IFNA16 SFRP1 S100A1 SULF1 ANXA8L1 SERPINB13 IL17F WNT2 CCBE1 C1QC SERPINA2 IL10 CCL20 SEMA3C CTSE MUC12 WFIKKN1 S100A16 FGF23 SEMA5A SFTPA1 CCL14 MST1 TNFSF13B CST9L MMP1 KNG1 SFTPA2 ADAMTS1 GH2 CLCF1 CELA1 OPRPN BRINP2 ADAMDEC1 F13B CST1 ST14 PDGFB ITIH2 IL1B ISM1 FGF22 REG1A SEMA7A ADAMTSL4 GRIFIN FCN2 FCN1 TNFSF9 S100A6 ADAM10 OVGP1 F10 SPAM1 HPSE CBLN1 SCUBE3 ADAM21 FREM1 WNT4 IFNA1 LGALSL CCL21 IFNA21 ITIH4 AGT CSHL1 C1QTNF5 C1QTNF4 GDF7 SEMA5B P3H1 INSL3 REG3A IFNB1 EGFL6 SERPINF2 SEMA6B CST2 MBL2 CTF1 SERPINI2 LGALS9C TGM4 PLG ANXA6 BMP7 ANXA3 SEMA3A FGF14 PLOD1 VEGFA CCL23 FAM20A ADAM29 HABP2 SFTPC ADAM22 ANGPTL5 TCHH IL25 CXCL1 SULF2 P3H3 C1QTNF7 CSH1 TGM1 LGALS13 TNFSF15 ADAM11 S100G MUC2 TNFSF18 GDF1 MUC7 HYAL3 GPC3 CSF3 LOX CCL11 GREM1 F2 WNT6 IL36G S100A5 MUC3A S100B CLEC7A CLEC4M PRSS1 MMP7 BMP8B TGM2 HRG AREG FGF1 VEGFD CLEC4F WNT9B MUC19 A2M P4HA1 PCSK5 CHRDL1 PARM1 FLG SLPI P4HA3 EGLN3 IFNA13 FGF10 ADAMTS7 F7 WNT5A SEMA6C XCL2 WNT9A INHBB INS GDF15 PPBP WNT7B CTSW CXCL12 WNT10A ADAM2 SEMA4F WNT5B KAZALD1 FREM3 CTSB OSM IL36B CST6 TGM3 IL17D PSPN REG4 LEFTY2 HHIP ADAM28 THPO NRTN SERPINC1 INHBE P4HTM FAM20B CLEC2B CCL4L1 SERPINA5 GPC2 CXCL3 TNFSF4 C1QA RPTN SFRP2 SERPINA1 GDNF FGF5 ITLN1 CXCL11 CCL24 WNT7A ITIH1 FGF20 ADAMTSL1 F9 COLEC11 BMP3 WNT3 MMP20 FGF18 HYAL1 CLEC2A CSPG5 CLEC11A IGF1 PI3 IHH IL36A ADAM9 MMP26 MUC17 CLEC2D IFNA6 ANXA9 SERPIND1 PLXNB3 SHH SEMA3E LTB PLAU TNFSF11 SERPINB8 LGALS12 S100A10 MEGF6 CLEC5A IFNE WNT16 IL1A NRG1 SFRP5 SERPINE1 CXCL14 S100A13 CTSL BRINP3 OGFOD2 F13A1 SERPINB2 PCSK6 IFNA17 LEP CCL3 SERPINA7 EGFL8 MMP11 WNT3A TCHHL1 ADAMTSL5 WNT2B INS-IGF2 ITIH5 IL18 PRSS12 PRSS2 ANXA2 CLEC9A BDNF SEMA4G HCFC1 TLL2 MMP28 CCL13 S100A7 PRSS3 ADAMTSL2 CXCL5 PDGFC SFTPD WIF1 SERPINB4 IL22 CTSC CTSD GPC6 IL19 ADAMTS3 ADAMTS5 TLL1 MUC5AC PAMR1 CLEC4D ANGPTL1 NRG2 SDC3 PLXNC1 S100A8 CXCL9 IFNA5 FAM20C GDF6 INHA SEMA4A SEMA4B HGFAC ELANE KITLG ADAM23 MMP2 CST4 NGLY1 ADAM32 LGALS14 MMP21 ADAM20 MUC16 CLEC18C CELA2B LGALS16 C17orf58 CCL22 IFNA7 HTRA3 COLEC12 GDF5 CTSA CD109 ANXA11 S100A4 CCL16 TGFB1 ISM2 IL2 HPSE2 PLAT CSPG4 HTRA4 TMPRSS15 FRZB PLXNA3 SERPINE2 SDC4 CXCL2 ADAM33 CLEC4C CTSS LTA SERPINI1 PIK3IP1 VWC2 IL12A CCL18 ADAMTS9 MMP14 SERPINB6 ADAMTS19 FLT3LG ANXA1 ANXA10 MMP24 KY GDF9 MMP10 ADAMTS15 MEGF8 PAPPA2 EPO FGF21 LOXL3 CSTL1 MUC8 IL13 CST9 ANXA5 MUC13 CRLF3 GH1 MEP1B SERPINB5 PLXNA2 IL26 FST SEMA6A FGF4 HGF XCL1 WNT8B ADAMTS2 BMP1 CFC1B FGFBP3 PRL CD209 NRG3 CLEC18A BMP4 MSTN BMP6 SERPINA9 ADAMTS16 IL1RN SERPINA11 WNT10B IFNA4 SERPINA12 CCL8 CLEC1A SFTA2 CCL3L3 LGALS3 ANGPTL4 FGF19 MUC15 LGALS7 ANGPTL3 SERPINA10 HBEGF FGF3 SDC1 SERPINB3 CLEC6A TIMP3 TNFSF13 PLOD3 SERPINB1 EDA CSH2 CLEC1B WNT8A IL11 CLEC4A IL3 CXCL6 PF4 LPA TIMP1 LIF MUC4 ITLN2 FCN3 CTSK CLEC18B LOXL2 CCL17 GPC1 LGALS2 CCL19 NGF MUC21 TNFSF10 IL38 NODAL ADAMTS20 GPC5 SERPINA3 ANGPTL2 COLEC10 MEGF11 C1QTNF8 PLOD2 ELFN2 FGF16 REG3G BMP8A EREG CNTF LMAN1 ANGPT4 MMP8 CCL26 FLG2 LGALS1 MMP9 EGF SEMA4D HYAL4 C1QB NTF3 MMP23B PLXNB2 CTSV P3H2 ITIH3 INHBA ANXA4 FSTL3 S100Z ANGPTL7 SERPING1 SEMA4C PDGFD PTN CLEC3A MUC22 NRG4 CFC1 ADAM8 VEGFB IFNA8 FSTL1 IL12B S100A14 LGALS9 GDF3 AMH CST5 GPC4 ADAM12 HMSD CLEC14A SERPINB7 ARTN F12 TGFA IL17B CX3CL1 VWC2L MMP3 CLEC3B FGF7 C1QL4 EGLN1 ADAM30 CLEC12A CRNN TGM7 FGFBP2 REG1B WNT11 LOXL4 TGFB3 FGF6 IL17A GDF2 ADAM15 FGF13 CPN2 SERPINH1 CXCL10 LMAN1L MMP19 TGFB2 C1QTNF1 IFNG NTF4 ADAMTS12 GDF11 S100A11 SERPINB10 IL20 SERPINB11 MUC20 LGALS4 PGF ADAMTSL3 IFNA10 SEMA6D BMP5 GDF10 C1QTNF6 CBLN2 TGM6 CELA3A ANXA8 DHH IL36RN C1QTNF2 CCL5 SERPINA4 CLEC19A IL16 CELA2A CCL7 CBLN4 CSTA CST11 C1QL2 SEMA3B MMP12 SERPINF1 SEMA3D ADAMTS18 MMP27 OGFOD1 IFNA14 PZP CCL27 ANGPTL6 CCL2 SERPINB9 IFNK IGF2 MEGF9 ADAM18 SEMA3F CSF1 VEGFC PLXNB1 CLEC10A INHBC FGF9 IL34 EGFL7 CST3 MMP17 ITIH6 TPO TIMP2 CCL4L2 CCL25 ADAMTS14 MUC5B TNFSF14 SCUBE2 SERPINE3 MASP1 IL4 MUCL1 IL15 CXCL8 CCL15 ANXA7 PLXDC1 AMBP BMP10 MDK SEMA3G ADAMTS10 WFIKKN2 ADAMTS4 TNFSF12 IL17C EPGN S100A2 ADAMTS8 CSTB ADAMTS17 C1QTNF9 CRHBP CST8 MEGF10 WNT1 EMCN S100P CLC S100A3 TIMP4 SERPINB12 LOXL1 ADAMTS13 IL23A MMP13 P4HA2 C1QL1
Column: 41419_2021_3443_MOESM2_ESM.xlsx-Table_S8-Unnamed_2
Caption: 81 matrisomal proteins were identified in all 4 groups (Figs. 1B, C and Table **S1**)  Supplementary tables

Genes (44): COL1A1 COL19A1 COL4A4 COL1A2 COL5A2 COL18A1 COL15A1 COL8A1 COL26A1 COL7A1 COL9A3 COL24A1 COL16A1 COL9A2 COL5A3 COL17A1 COL25A1 COL22A1 COL13A1 COL4A3 COL12A1 COL11A1 COL10A1 COL27A1 COL11A2 COL4A6 COL4A5 COL2A1 COL21A1 COL3A1 COL6A5 COL6A1 COL14A1 COL9A1 COL4A1 COL23A1 COL6A3 COL28A1 COL6A6 COL8A2 COL5A1 COL20A1 COL6A2 COL4A2
Column: 41419_2021_3443_MOESM2_ESM.xlsx-Table_S8-Unnamed_3
Caption: 81 matrisomal proteins were identified in all 4 groups (Figs. 1B, C and Table **S1**)  Supplementary tables

Genes (194): LGI3 INTS14 EMILIN1 AEBP1 FGL1 POMZP3 CRELD1 FBN1 SLIT3 VWA5B2 IGFBP7 SPARC SNED1 EMILIN3 THBS2 OTOG LTBP2 FBN3 HMCN1 FBN2 ECM2 FNDC7 COMP ECM1 EYS FNDC1 DSPP MMRN2 CCN5 FGA TECTB TSKU VTN MATN2 FN1 VWA7 MATN4 LAMA2 TNN AMELX OIT3 POSTN AMELY TINAG ZP2 FGB LAMA1 FBLN5 PCOLCE2 FBLN2 FBLN1 SPON1 SLIT1 RELN LGI2 VWA3A LAMB3 SVEP1 DMBT1 CILP2 SLIT2 COCH NTN1 THBS4 EFEMP1 MXRA5 FGG LAMA3 MATN1 MGP LAMB1 CRELD2 MATN3 SMOC2 TNC FNDC8 ZPLD1 EMID1 KCP ANOS1 SRPX2 IGFBP1 SPON2 SBSPON CRISPLD2 LGI1 NID2 FGL2 TINAGL1 SMOC1 NTNG1 CCN4 LAMA4 GAS6 PXDNL LAMC1 BMPER EMILIN2 CTHRC1 LAMB2 VWA5B1 COLQ SPARCL1 DMP1 CCN1 CCN2 NTN4 IGFBPL1 MEPE IGFBP2 NPNT VWCE IGFBP4 NDNF BGLAP AMBN TGFBI LAMB4 BSPH1 TNXB ZP4 ABI3BP AGRN VWA1 VWDE ZP1 INTS6L ELN DPT IGFALS RSPO3 MFAP4 EDIL3 OTOL1 HMCN2 PAPLN CDCP2 LTBP4 ELSPBP1 THBS1 NELL2 CRISPLD1 USH2A RSPO1 MFAP3 IBSP EFEMP2 TSPEAR MFGE8 LAMA5 RSPO4 TNR RSPO2 FBLN7 THSD4 LTBP3 IGFBP3 LGI4 NTN3 ZP3 IGSF10 EGFLAM CCN6 CILP LAMC2 MFAP1 VWA2 PXDN FRAS1 LAMC3 THBS3 IGFBP5 MFAP5 IGFBP6 LRG1 VWA5A GLDN NTNG2 NELL1 CRIM1 MMRN1 LTBP1 VWA3B TECTA MFAP2 NID1 TNFAIP6 NTN5 SRPX VIT SPP1 ADIPOQ PCOLCE VWF
Column: 41419_2021_3443_MOESM2_ESM.xlsx-Table_S8-Unnamed_4
Caption: 81 matrisomal proteins were identified in all 4 groups (Figs. 1B, C and Table **S1**)  Supplementary tables

Genes (35): EPYC BGN VCAN KERA IMPG1 SPOCK2 HAPLN2 NYX LUM HSPG2 SPOCK3 PRELP PRG4 SPOCK1 PODN CHAD ESM1 DCN OPTC OGN PRG3 ASPN OMD FMOD IMPG2 HAPLN1 HAPLN4 PODNL1 ACAN BCAN CHADL HAPLN3 SRGN NCAN PRG2
Column: 41419_2021_3443_MOESM2_ESM.xlsx-Table_S8-Unnamed_5
Caption: 81 matrisomal proteins were identified in all 4 groups (Figs. 1B, C and Table **S1**)  Supplementary tables

Genes (170): CLEC2A CLEC14A CLEC4A SFTPC LGALS8 MUC5B GRIFIN SFTPA1 C1QL1 CLEC4F REG1A PARM1 SEMA6B SFTPA2 FCN3 REG3A MUC7 CD209 EMCN PLXNC1 CLEC11A CLEC7A MUC13 GPC3 MUC5AC ANXA10 CLEC4G OPRPN CLEC1A SEMA3A CLEC12B MUC6 CLC C1QTNF2 REG4 SEMA7A ELFN1 MUC22 SEMA6C CLEC12A REG1B CLEC2D C1QC MUC2 SEMA4G SEMA4A OVGP1 LGALS3 ANXA2 ITLN2 CLEC3B PLXND1 MUC8 GPC2 HPX SEMA4D SFTPD C1QTNF6 LGALS7 C1QL2 ANXA6 MUC3A C1QTNF3 CLEC2B LGALS13 LGALS2 SEMA4B FREM2 LGALS12 PLXNA3 GPC1 LGALSL GREM1 CLEC17A ITLN1 CLEC2L C1QL3 CLEC4D FCN1 CLEC9A FREM1 SEMA3G MUC19 PLXNA1 LGALS9C PLXNB2 CLEC1B LGALS16 SFTA2 GPC6 ANXA4 PLXNB3 CLEC19A SEMA3F MUCL1 CLEC4E C1QTNF8 MBL2 C1QL4 SDC2 CLEC18C ANXA9 CSPG4 SEMA4C GPC5 MUC20 CLEC6A C1QTNF9 C1QA ANXA13 ANXA8 LMAN1 LGALS9 SEMA6A SEMA6D MUC16 LGALS9B SEMA3E ANXA1 LGALS14 COLEC12 SEMA5A C1QTNF4 SEMA5B COLEC11 ELFN2 MUC17 ANXA5 CLEC5A PLXNB1 SFTPB PLXNA2 PLXDC1 LMAN1L MUC15 FREM3 CLEC10A C1QTNF5 PLXNA4 SDC1 COLEC10 ANXA11 CLEC18B MUC1 SDC3 MUC12 SEMA3C GPC4 C1QB LGALS1 SEMA3B CLEC4C MUC4 PLXDC2 LGALS4 MUC21 ANXA8L1 SDC4 CLEC18A ANXA3 ANXA7 FCN2 CLEC3A CLEC4M SEMA4F REG3G C1QTNF7 C1QTNF1 CSPG5 SEMA3D
Column: 41419_2021_3443_MOESM2_ESM.xlsx-Table_S8-Unnamed_6
Caption: 81 matrisomal proteins were identified in all 4 groups (Figs. 1B, C and Table **S1**)  Supplementary tables

Genes (238): TIMP3 SERPINB10 ADAM28 PRSS12 MMP28 P3H2 F13B LOXL2 MMP24 CST6 MMP11 TGM3 CTSF EGLN1 P4HA3 FAM20C MASP2 CTSS MMP9 PLOD3 ASTL CSTL1 CD109 ADAM21 PLAT ADAMTS12 HYAL4 ADAMTS7 SERPINB1 TLL2 TGM1 CTSD TGM5 CTSC HYAL3 MMP15 SULF2 TMPRSS15 SERPINA12 ADAMTS3 MMP25 CST2 ADAMTSL4 ADAM10 KAZALD1 MMP26 HRG ADAMTS15 SERPINB2 PAPPA FAM20A ADAM15 CTSL MMP17 SERPINB13 MEP1B BMP1 SERPINB11 SERPINA9 ADAMTS1 TIMP2 ADAMTS19 SERPINB8 TIMP1 CTSW PCSK6 CST11 PRSS1 EGLN2 SERPINB6 CTSA MMP14 LOXL1 HPSE CST8 SERPINA11 ADAMDEC1 SERPINA2 ADAMTS6 MMP10 SERPINB12 ADAMTS2 HABP2 ADAMTSL1 A2ML1 MMP13 PAMR1 SPAM1 TGM7 ADAM8 SERPINB5 F2 MMP3 ITIH4 CTSZ CELA3B ADAMTS14 A2M PZP TGM6 HYAL1 AMBP ADAMTSL3 HTRA3 SERPINA6 CPAMD8 PCSK5 CTSH ADAMTSL5 SERPINB3 CSTB KY ITIH1 PLOD1 CST9L ADAMTS10 F13A1 F7 ADAM20 F12 ADAMTS8 TGM4 SERPIND1 C17orf58 HYAL2 ITIH2 ELANE P3H3 SERPINB4 HPSE2 MMP19 PLG HMSD TIMP4 MMP21 LOXL3 ADAM33 ADAMTS18 MMP12 TGM2 SERPINE3 F10 NGLY1 SERPINB7 ADAMTS4 CST4 HTRA4 ADAM29 CELA3A ST14 ADAM19 ITIH5 TLL1 CTSG MMP20 KNG1 CST5 SERPINB9 SERPINA10 ADAM32 SERPINI1 HTRA1 SERPINH1 MMP23B SERPINE1 MMP2 CTSV ADAMTS17 AGT CST1 ADAM18 MMP8 ITIH6 LOX SERPINE2 PRSS3 ADAMTS20 P4HA2 PLAU SERPINA4 ADAM23 CELA2A ADAM22 SERPING1 LPA SERPINA1 CSTA MMP16 EGLN3 LOXL4 CTSO PI3 ADAM11 ADAMTS13 SERPINF2 CST3 ADAMTS16 CTSE ADAM30 MASP1 SULF1 ADAM17 FAM20B ADAMTS5 CST9 PAPPA2 SERPINC1 MMP1 CST7 ADAM12 MEP1A ADAMTSL2 CPN2 PLOD2 MMP27 PRSS2 ADAMTS9 P4HTM SLPI SERPINF1 CTSK ADAM9 SERPINA5 ADAM2 MMP7 CELA1 F9 SERPINA7 OGFOD2 OGFOD1 ITIH3 P4HA1 CELA2B SERPINA3 P3H1 CTSB ADAM7 SERPINI2
Column: 41419_2021_3443_MOESM2_ESM.xlsx-Table_S8-Unnamed_7
Caption: 81 matrisomal proteins were identified in all 4 groups (Figs. 1B, C and Table **S1**)  Supplementary tables

Genes (342): PDGFA S100P TNFSF4 CXCL6 LTB AMH INS-IGF2 CSF3 BMP8A MDK IL2 IL20 IL6 VEGFA FST CCL22 IFNA17 ANGPT4 WIF1 IL4 IFNA4 IFNK MEGF8 IFNA16 FGF14 INSL6 SFRP1 WNT8B FGF3 GDF10 BMP8B GDF11 MST1 CRIPTO XCL1 IFNA6 FGF9 CCL1 TNFSF11 ISM1 BMP10 CBLN1 CSHL1 WNT9B DHH FASLG CXCL5 TNFSF13 S100A16 NTF3 NGF CCL14 IL23A FGF22 TNFSF18 BMP7 IL1A VEGFC CX3CL1 CCL4L2 TCHH GDF5 CSH2 NRG2 XCL2 CRLF3 CXCL9 HHIP CLCF1 S100B IL17A CCL16 RPTN IL22 EDA IL15 GDF3 IL9 GH1 FGF11 MSTN TGFB1 WNT3 FSTL3 PDGFB TNFSF8 SHH HBEGF EGF CCL15 CCL4L1 CRHBP CFC1B FGF18 GDF15 PIK3IP1 WFIKKN2 IL11 GDF7 SCUBE2 IL36A CHRDL2 FGF12 ISM2 WNT10A TGFB3 TNFSF13B GDF6 S100A11 GDF1 IFNA10 IL24 ANGPT2 PRL IL10 THPO CBLN2 ANGPTL5 FGF1 IL13 FGF5 IL26 S100A9 FGF21 LEFTY1 CCL26 S100A12 CCL11 IGF2 BMP4 IL37 INHBC BRINP3 S100A14 IL1B WNT3A LTA GDF2 IL17B IL36RN S100A13 CXCL2 GDNF S100A7A WNT9A HCFC2 CXCL10 IFNA1 PPBP EPO AREG BMP3 ANGPTL1 VWC2 CSH1 CCL24 WNT6 TNFSF15 IGF1 S100A4 CSF1 VEGFD CCL4 EGFL8 IFNW1 FGF19 EGFL6 PF4 WNT2B HGFAC CTF1 IL12B CXCL13 TNFSF12 EREG CCL3 NRG1 IL17C WNT16 S100A8 IL16 ANGPTL4 WNT11 IL17F CBLN3 TNFSF10 WNT4 ANGPTL6 BMP15 LEP IL38 CCL7 CCBE1 BDNF NODAL SCUBE1 WNT10B S100A6 CCL25 IL36G FGF6 VEGFB PDGFC TNFSF9 S100Z LEFTY2 INSL5 S100A1 BMP6 CXCL11 ANGPT1 IFNA8 IL7 CCL23 BMP5 S100A7 IFNB1 HCFC1 GH2 FLG HRNR IFNA13 FGF10 IL17D FGF4 ANGPTL7 CHRDL1 IFNE FGFBP2 S100G INHBA FGF7 CCL28 IFNA7 CSF2 MEGF10 MEGF11 CRNN IL19 IFNA2 SCUBE3 S100A3 WNT5B FGF2 CNTF TNF IFNG IL34 OSM IFNA21 CCL17 IHH EPGN INS CCL3L3 FGFBP3 PTN MEGF6 S100A5 SFRP4 IL36B TPO CCL20 ANGPTL2 FLG2 WNT2 SFRP2 FGF8 IL12A CRLF1 EGFL7 CXCL3 BTC IL3 PDGFD NRG4 CXCL12 WNT7A TGFA WNT7B IFNA14 PSPN FGF13 FGFBP1 CCL19 NRTN KITLG ANGPTL3 FGF20 INHA S100A10 CHRD CCL13 WFIKKN1 IL1RN CCL18 CBLN4 INHBE MEGF9 PGF CCL2 IL18 VWC2L GDF9 IL25 FRZB LIF PF4V1 IL5 BMP2 CXCL8 INHBB BRINP2 WNT1 ARTN FSTL1 WNT8A CCL27 NTF4 TNFSF14 NRG3 CCL21 FGF17 INSL3 FGF16 TCHHL1 CFC1 FGF23 FLT3LG ZFP91 IFNA5 SFRP5 EBI3 S100A2 CXCL14 CCL8 HGF CCL5 WNT5A TGFB2 C1QTNF9B CXCL1
Column: 41419_2021_3443_MOESM2_ESM.xlsx-Table_S8-Unnamed_8
Caption: 81 matrisomal proteins were identified in all 4 groups (Figs. 1B, C and Table **S1**)  Supplementary tables

Genes (35): FGA PRG4 ANXA3 FGB HABP2 NID1 S100A8 CRELD2 HCFC1 ANXA1 ANGPTL4 COLEC12 F12 LGALS9 FGG ECM1 LMAN1 ANXA4 ANXA5 THBS1 LAMA1 CTSG F13A1 LGALS8 AGT TGM1 SERPINA7 IGFBP1 VWF ANXA6 MASP1 LGALSL SDC4 S100A9 SERPINF2
Column: 41419_2021_3443_MOESM2_ESM.xlsx-Table_S8-Unnamed_9
Caption: 81 matrisomal proteins were identified in all 4 groups (Figs. 1B, C and Table **S1**)  Supplementary tables

Genes (29): TINAGL1 CTSA CTSH GPC4 F10 ASPN PF4 MFGE8 HRG P4HA2 HPX COL4A1 ITIH3 SERPIND1 CST3 CTSB CTSF MBL2 LGALS4 PLXNB1 MMP19 PLOD3 KNG1 NGLY1 NGF CTSD ANXA11 HYAL1 SERPINF1
Column: 41419_2021_3443_MOESM2_ESM.xlsx-Table_S8-Unnamed_10
Caption: 81 matrisomal proteins were identified in all 4 groups (Figs. 1B, C and Table **S1**)  Supplementary tables

Genes (24): AMBP PLG SERPINC1 CTSZ FN1 ANXA7 ANXA2 TSKU CTSL F2 ITIH1 S100A11 CRLF3 VTN LRG1 FGL1 S100A10 CSTB GDF15 ITIH4 VWA5A SERPING1 PZP ITIH2
Column: 41419_2021_3443_MOESM2_ESM.xlsx-Table_S8-Unnamed_11
Caption: 81 matrisomal proteins were identified in all 4 groups (Figs. 1B, C and Table **S1**)  Supplementary tables

Genes (50): COL6A2 CTF1 COL1A1 F9 LAMC1 COL6A1 P4HA1 COL15A1 FBLN2 BGN COL2A1 OGN TGM2 NID2 LGALS1 PRELP HSPG2 EMILIN1 LUM SDC1 LGALS3 COL4A2 COL14A1 TNC COL18A1 AGRN OGFOD2 PRG2 COL6A6 COL5A2 TGFBI CPN2 CLEC4F LAMA5 COL6A5 SERPINH1 PLXNB2 COL6A3 COL1A2 COL12A1 CLEC4G LAMB2 LGALS2 MFAP4 FBN1 FBLN5 ELN POSTN TNXB DCN
Column: 41419_2021_3443_MOESM2_ESM.xlsx-Table_S8-Unnamed_12
Caption: 81 matrisomal proteins were identified in all 4 groups (Figs. 1B, C and Table **S1**)  Supplementary tables

Genes (40): NID1 COL6A2 COL4A4 NPNT LAMB2 NTNG1 LAMC1 COL4A3 NTN1 LAMB4 LAMB1 COL6A6 PAPLN LAMA3 HSPG2 LAMC3 COL6A1 COL4A2 COL4A6 COL6A5 COL4A1 COL18A1 COLQ LAMA4 HMCN1 LAMA5 NID2 NTN4 NTNG2 AGRN LAMA2 LAMC2 LAMB3 COL15A1 LAMA1 COL4A5 NTN3 NTN5 USH2A COL6A3
Column: 41419_2021_3443_MOESM2_ESM.xlsx-Table_S8-Unnamed_13
Caption: 81 matrisomal proteins were identified in all 4 groups (Figs. 1B, C and Table **S1**)  Supplementary tables

Genes (14): COL6A3 LAMA5 COL4A2 NID2 COL18A1 COL6A1 COL15A1 LAMC1 AGRN COL6A2 LAMB2 COL6A5 COL6A6 HSPG2
Column: 41419_2021_3443_MOESM2_ESM.xlsx-Table_S8-Unnamed_14
Caption: 81 matrisomal proteins were identified in all 4 groups (Figs. 1B, C and Table **S1**)  Supplementary tables

Paper: PMC7870969
